Paper: PMC12591142
Source: Rummagene, which extracts columns of genes from supplementary tables. Genes are given as human symbols even where the study used another organism, and not in the table's order.

Column: ADVS-12-e17124-s001.docx-1-Gene_name
Genes (12): CENPW COL18A1 ENDOV ERC2 GAPDH HIC1 LBX2 NEIL1 NXN PLEKHA4 RETREG2 ZNF469
